Gene lists read by software from the paper's tables and supplementary files (Rummagene). Names were converted to human gene symbols, whatever the organism studied; row order is not kept.

Genes (24): ADORA2A, S1PR2, SRD5A1, BACE1, CYSLTR1, SRD5A2, PTGER1, ITGB1, CASP1, CMA1, ELANE, GRM2, MCL1, TXN, REN, ITGA4, AGTR1, STAT5B, SLC10A2, ADORA2B, STAT3, PTGDR2, IKBKB, TXN2
Column: ADVS-11-2305546-s001.pdf-4-Unnamed_1

Genes (24): TBK1, AGTR2, CASP3, TYR, ALOX5AP, STAT5A, MLNR, FNTA, CALCRL, TYMS, IKBKE, F11, FKBP1A, IMPDH1, PTPN2, NR1H4, PTPRS, CASP2, AURKB, FKBP4, CTSD, FKBP5, STAT1, FNTB
Column: ADVS-11-2305546-s001.pdf-5-Unnamed_1

Genes (26): VDR, CBX7, PDE5A, F2, TACR1, P2RY12, MAGI3, PLA2G4A, ACE, CCKBR, CAPN1, EGLN1, ITGAV, MME, PRKCB, TRPM8, CCKAR, PGC, ITGB3, HDAC1, SERPINE1, TBXA2R, GCGR, TNFRSF10A, MAPK14, ITGAL
Column: ADVS-11-2305546-s001.pdf-6-Unnamed_0

Genes (29): RORC, AKR1C3, GRK2, HDAC8, EPHX2, PTPA, AVPR2, HTR4, HDAC10, ECE1, CDK5, ITGB5, ITGA4, PLEC, AVPR1A, ITGA5, PRCP, CDK5R1, ITGB1, HDAC2, ITGB7, CASP8, HDAC3, CTSB, HDAC11, ITGAV, CA2, HLA-DRB3, CASR
Column: ADVS-11-2305546-s001.pdf-7-Unnamed_0

Genes (5): C5, C4A, ID1, C3, C2
Column: ADVS-11-2305546-s001.pdf-8-CurPo

Paper: PMC11022700
